Paper: PMC12537921
Source: Rummagene, which extracts columns of genes from supplementary tables. Genes are given as human symbols even where the study used another organism, and not in the table's order.

Column: 41420_2025_2751_MOESM1_ESM.docx-1-Symbol
Genes (23): ADAMTS18, AKAP12, CDH3, CDH8, DNAJC15, DPP4, ENC1, GDF15, LRP2, LRRC2, MME, PPP1R3C, PRDX2, PTPA, QPCT, RASEF, RB1, SOCS2, SOCS3, THBD, TNFRSF10A, TP53INP1, TPM1
